Gene lists read by software from the paper's tables and supplementary files (Rummagene). Names were converted to human gene symbols, whatever the organism studied; row order is not kept.

Genes (8): CD38, ACTB, CD80, CCL18, IL10, IL6, CCL22, CD163
Column: NRR-19-2488.nxml-Table_1-Genes

Paper: PMC11090429
